Gene lists read by software from the paper's tables and supplementary files (Rummagene). Names were converted to human gene symbols, whatever the organism studied; row order is not kept.

Genes (19): HNRNPA2B1 YTHDF2 FTO IGF2BP2 YTHDC2 RBM15 IGF2BP1 YTHDF3 METTL3 VIRMA RBM15B ALKBH5 YTHDF1 IGF2BP3 METTL14 HNRNPC WTAP YTHDC1 ZC3H13
Column: Table_1.xlsx-Sheet1-Supplementary_table_1_Gene_signatures_of_m6A_regulators_in_pancreatic_cancer
Caption: the ConsensusClusterPlus R package. Gene signatures of m6A regulators in PC are shown in **Supplementary Table S1**  Gene signatures of m6A regulators in pancreatic cancer  Click here for additional data file

Genes (16): VIRMA WTAP IGF2BP1 IGF2BP2 HNRNPC HNRNPA2B1 ALKBH5 METTL14 RBM15B RBM15 YTHDC1 YTHDF1 YTHDF3 METTL3 YTHDF2 FTO
Column: Table_3.xlsx-Sheet1-Supplementary_table_3_PPI_network_of_those_m6A_regulators_in_pancreatic_cancer
Caption: and FTO, METTL1 and ZC3H13, METTL14 and YTHDF3, FTO and ZC3H13 (Figure 2 and **Supplementary Table S3**)  PPI network of those m6A regulators in pancreatic cancer  Click here for additional data file

Genes (18): YTHDF1 RBM15 YTHDC1 IGF2BP1 IGF2BP3 FTO RBM15B HNRNPC IGF2BP2 ALKBH5 METTL14 YTHDC2 YTHDF2 VIRMA WTAP HNRNPA2B1 ZC3H13 METTL3
Column: Table_3.xlsx-Sheet1-Unnamed_1
Caption: and FTO, METTL1 and ZC3H13, METTL14 and YTHDF3, FTO and ZC3H13 (Figure 2 and **Supplementary Table S3**)  PPI network of those m6A regulators in pancreatic cancer  Click here for additional data file

Paper: PMC7367043
